Paper: PMC5064990
Gene lists read by software from the paper's tables and supplementary files (Rummagene). Names were converted to human gene symbols, whatever the organism studied; row order is not kept.

Column: mmc6.xlsx-Supplemental_table_5_STRING_int-node1
Caption: Supplementary material
Genes (761): ITK VARS1 PHGDH DNM2 MYH9 RPS27 NDUFS8 MCM4 OGDH CDK1 PSMD3 PLRG1 MAT2A CMPK1 NDUFB10 TBK1 LSM4 LDHA CLTC SPTLC1 EDC4 NT5C2 IDE ATP5PD SRP68 UBE4A RPL19 RPL10A TRIM25 ATP5PF GNAQ PARK7 CNOT1 ATP1B1 SNRPD3 PIK3CD STX16 CDC42 MYL6 ALDH4A1 ITPR3 SF3A2 CPT2 PHKA2 UQCRQ RO60 ARPC1B PSMD1 GSTM3 PSMD7 COX6C FASN RPL38 STMN1 RPL37A POLR2A CHMP2A CKS1B RPL32 TOMM40 GLO1 STUB1 GTF2F1 AK4 MPI PSMD2 MCCC1 NUDT5 ACADVL PPP2CB CLTB MCM2 PRPF4 BCKDHA GFPT1 STT3A PAK2 RPL10 FEN1 PGM3 LAMTOR3 RPL35A COX4I1 RPL18A GPD1L NDUFV2 GNB2 CALML5 SNRPD1 RDX PAFAH1B3 ATP5MF HSD17B4 LAMP1 PPP1CA RPS15 MCCC2 PSMC3 SUCLG1 RPN2 IRF3 SNRPE SRSF1 MCM6 DSG2 PSMC2 PRKAA1 SLK PPP3R1 RPL31 ASS1 CUL4A MAT2B POLR1A RPS12 SYMPK GALNT3 YARS1 MPG HNRNPA1 MTOR PSME2 RPL12 NRAS BAIAP2 ARPC5 PGM1 CS GOSR2 PLCB3 ELOC UBE2Z AP3D1 DNAH1 IMPDH2 PSMA1 PDHA1 GTF2F2 RPL27 EXOC4 AP1M1 RPL24 CRKL RPS24 COX7C LLGL2 ALDH1B1 GSK3B ACP1 VDAC3 RPL30 LHPP NSDHL BAX ATIC WARS1 PKM RPL34 PCCA IDH3G HDAC1 ATP2A3 CCDC6 PXN AK1 AK3 EIF4B RFC3 ATP1A1 RPL13 SCP2 PPT1 BUB1B RPS21 HAGH CYC1 STAT1 PYCR2 EXOSC3 EIF4G1 LAP3 SRP14 SNRPB2 G6PD CBR1 SNRNP40 UBA1 KCNB1 DCTN2 ISG15 GNAI2 CLTA GUK1 PRKAR2A PSMD4 COMT RBSN STAT3 DCTN1 CPT1A SF3A1 VPS45 RPL8 UQCRC2 HMOX2 TUBB4B PRPF6 LSM5 SHMT1 XRCC5 UROD SSBP1 MVD UBE2O PSMA2 IVD SMS KYNU RPS3 ATP6V1G1 DTYMK ETNK2 CA2 RUVBL1 PDIA4 RPL4 PFN1 CADM1 ACTC1 APC DARS1 SCARB2 PGD PFKL BUB3 ABAT TPM3 MCM3 PMVK COX5A RPL22 GALE GLB1 PDIA3 ELOB EPHX1 AKR1A1 PPP3CA NFKB2 PPIL1 RPS19 DLG1 UBE2D1 UBE2L3 YWHAB SOS2 NDUFS1 GCDH DARS2 TXNRD2 RPL36 RPL15 PTPN1 BPNT1 HNRNPC PTPRB RPN1 RPL6 SSB ACTB PSMA3 IDH2 DDX6 PSMC6 FH NDUFV1 ALDH5A1 IDH3A ALDOA TUBB3 CTPS1 DOT1L RPL21 HADHA EFTUD2 SHMT2 SPTLC2 HMGCS1 GRB2 ARHGDIA UBE2K PPP1CB HSPA4 TFRC RAB5A DPM1 CDC5L AHCYL1 PSMB6 FARSA NDUFA7 SNRNP200 FLNB COX5B GRIA2 YWHAZ PIN1 NAMPT MARCKSL1 HSPB1 AP2A2 RPS3A SF3B1 RPLP0 RAB5C HNRNPA3 H2AZ1 ADH5 UMPS KARS1 PSMA6 ALDH18A1 RGS3 AARS1 RPL23 PPID TALDO1 MAPK1 FBP1 EIF4A3 SRSF2 VDAC1 FUT8 POLR2C SKP1 ASL MAVS PRDX6 PARP1 POLE3 NDUFB5 STIP1 SRP9 UBA2 GBE1 RPL35 GOT2 PSMD14 CTSB SPTAN1 ACAT2 PRKCI YWHAH DLD PUF60 SF3B2 ACADSB XRN2 PSMB4 RPS7 PSMC5 ALCAM ADK JUP RPS13 ACSM3 SMAP1 DLST PAPSS2 TKT NDUFA10 GNAS CTSD ACLY YWHAE PAFAH1B2 GANAB PSMB1 LMNA CTTN H4C8 PPA2 BIRC6 USP8 DBI RPS6KB2 RRM1 EIF4E CALR HNRNPK MRE11 SDHA U2AF1 PSMA7 INPPL1 GNPDA1 PIP4K2C GGCT PYCR3 MLYCD TUBA1B RAC1 SEPHS2 RPL11 PPP2R1A HSP90AB1 PYCR1 H2AC12 PRPF19 ACIN1 RPS10 GPD2 ALDH9A1 CAD MMUT HMGB1 PAK4 PSMC1 SF3B5 HUWE1 SAE1 RHOA CALM2 PC PPIH RPS11 IQGAP1 HSPA5 CMAS SNRPA PCBP1 LCMT1 ALDH7A1 PARD6B PRKDC TXNRD1 GART LTA4H VAMP8 HSPA8 EGLN1 SOD1 MAP2K1 RPA3 PSMB2 MAGOH CGN PSMA5 SLC25A5 RRM2B MAP2K2 PDCD6IP SLC2A1 COXFA4 ACAA2 GSTO1 ALDH3A2 TUBA1C SRM RPL7A MPST GNA14 SF3B3 U2AF2 PGM2 IARS1 SLC12A2 SLC27A2 RPLP1 PPA1 SIN3A HSPD1 CYFIP1 TUBB6 CYBA PGP NARS1 PPCS ACAA1 HSP90B1 PSMB7 AP2A1 RPS23 YKT6 CAT CRK RPS4X APEX1 ITGB1 RPA1 HSP90AA1 RPS28 RPL26 ECI1 TKFC ALDOC UGP2 TMSB4X UGDH RPS25 ATP2A2 PCYT1A CAPN1 EPB41L1 RPL17 PPP2R5E STAM2 GAPDH SSX2IP DNM1L MYL12A HEXB P4HA1 EZR RPS8 RPLP2 CETN2 AXIN1 DDX5 LSS EHD1 PRKACA HADHB VPS4A PCNA TPR ACOT7 TARS1 PSMD6 RPL28 YWHAG GYS1 PSME1 SKIC8 SEPHS1 GSTT1 NDUFA2 GNA13 GTF2I TLN1 ACTN1 DHCR24 LARS1 ATP5PO HADH PRKAR1A GOT1 YWHAQ NUCLEOLIN ENO1 AP2M1 RPL13A UQCRH PSMD11 ECHS1 U2SURP PSAP SNU13 BLVRB PQBP1 ATP5F1C RTEL1 RAD23A RPS16 BLVRA SGPL1 GFUS GSN DNMT1 SART1 AP1G1 RPL27A PGK1 SRSF3 MSH3 YARS2 MT-CO2 UQCRFS1 DHX15 ABCC9 SMC3 DDOST IDI1 ATP6V1A ALDH6A1 GMPS MLH3 WASL NDUFA9 PLOD2 SFN HPRT1 HSPA9 YBX3 GSR GSS PSMB5 RPS20 PDXK ERO1A TCERG1 H2BC12 PSEN1 NDUFS3 CUL5 AK2 RAD21 L2HGDH SF3B6 SNRPD2 CSNK2A1 RAD23B CARS1 DDX23 KRT18 ACAT1 TFG CBS RAB11A GSK3A PIP4K2A GBA1 PCK2 RPL3 RPL29 CCDC12 RAD50 PAICS GPI VAPA ATP5F1B PRPF8 UBE2C FECH DDX3X ARFGAP1 RPS29 CANX XRCC6 EEA1 PPM1B CKMT1B DDX42 SNRPB SRSF6 POLD1 RPL23A SRSF10 ATP6V1E1 NDUFA5 DSP MTHFD1 PAPSS1 ACO2 UBE2N CYB5R1 MYH10 SDHB PFKP MAPK3 SLC25A6 RPS6 POLR2B EIF4G2 NDUFS2 HNRNPU RPL14 SRP72 SNRPA1 RRM2 MAPK14 ATP5PB SUCLG2 IARS2 NDUFB9 AGK MOGS SRP54 TPP1 MCM7 RPE HNRNPH2 RPL18 FLNA VCL CTNNA1 RPL7 ILK VASP HARS1 TUBB8 PTPN11 ATP6V1B2 ENO2 TPM4 HK1 RPL9 CFL1 ALYREF VDAC2 RELA TPM1 DPYSL2 CTBP1 FARSB CHMP5 ATP5ME GLUD1 PGLS RPS15A UBE2M ACTN4 RPL5 BCAT2 RPA2 ACACA RDH14 RPSA APRT COX6A1 UQCRB COX6B1 DDX46 SORD BDH1 MDH1 GLUL IDH3B BID ALG5 NAA10 IDH1 PFN2 ATP5F1D ATP5F1A CYB5R3 RABEP1 GGH FDPS LYPLA1 RPS6KB1 FADS1 MYH14 NNT SRSF5 CACYBP GRHPR TPI1 GSTK1 RPS2 GAA EPN1 DDB1 ADI1 HNRNPM PGAM1 EPRS1 RBMX STX4 CTNNBL1 UBE2I

Column: mmc6.xlsx-Supplemental_table_5_STRING_int-node2
Caption: Supplementary material
Genes (759): GNAQ GLUD1 ACLY PPIH CD276 ASNS PSMB1 RABEP1 ADH5 PCCA H2AZ1 POLR1A BLVRA NT5C2 DHRS4 SF3B5 MRE11 MCCC2 DNAH1 NDUFB9 CTNNBL1 SRM HADHB PHKA2 INPPL1 LAMTOR3 SRP54 MAT2A AK4 DLG1 HSP90B1 HNRNPH2 GSTM3 PARD6B ZFP91 IMPDH2 SF3B6 RAD50 PSMC5 ATP5F1A CSNK2A1 HIBADH CTPS1 BAIAP2 RFC3 ATP5MF RPN2 UROD ECI1 RPL27A RPS13 DNM2 TUBB3 BUB1B BAX EIF4A3 ATP5F1D PSMB5 TFRC NDUFV2 ENOPH1 AP2M1 ALCAM RPL5 RAD21 GLUL EXOSC3 U2SURP MCM2 TPM1 RPL23 SCP2 AK2 MYL12A SF3B1 PSMA3 MIF LYPLA1 VAMP3 ACTN4 NNT SPR ACP1 PPIL1 CALR RPS5 EEA1 EPHX1 MT-CO2 ACSM3 RPL7A SOS2 TKFC MDH1 H2BC12 UMPS RPS7 PSMA7 SH3GLB2 HSPA4 GOSR2 SSX2IP CA5B ATP5F1B ASS1 PCYT1A EPRS1 VAPA RPL35A ACO2 HNRNPU PDIA4 COX7C NRAS FLNA ATP6V1B2 RRM1 XRN2 ILK CKS1B SLC2A1 RPS8 SRP72 L2HGDH AP3B2 CBS PSMD2 PPA2 PRPF4 DDX46 PQBP1 RAD23B HK1 SART1 ATP6V1A KRT18 MYH10 SNRPB TARS1 VPS4A CALM2 GSS DDB1 FASN PSMD1 PRKDC TCERG1 XRCC5 PSME1 SPTLC2 EIF4G2 NDUFA5 VPS45 PRKAR2A TPM3 NAMPT RPS25 PFN1 GALE CPT2 PSMA2 SLC27A2 ADK UBE2C VARS1 PSMC4 PPCS COX6B1 CDK1 RPL31 RPL7 ACTC1 GRHPR MAPK1 ALDH3A2 ACACA ALDH1B1 RPLP0 DSP NSDHL ACAA1 TPP1 ATP5PB MPG SORD H2AC12 DARS2 PRKAA1 P4HA2 PLOD2 RPL4 RPA2 COX5B PGAM1 RPL35 PSMC3 HNRNPC GLB1 GSK3A DPYSL2 PSMC1 TRIP6 DCTN1 PSEN1 TECR CHMP5 ACIN1 CUL4A RPL38 CYB5R1 RPS24 RPL23A PRPF8 SLC25A5 CHMP4B PRKAR1A TMSB4X PRPF6 GGH ADSL TPR IQGAP1 RPL30 AP1M1 H4C8 TXNRD2 RHOA PCK2 PAPSS1 UQCRB VDAC2 CMPK1 MMUT SNU13 COX6C CS LAP3 ITGB1 ATP5ME ACADSB PFKP NANS ACTN1 EPN1 GOT1 ATP1A1 RPS29 SMC3 INPP4B AHCY YBX3 ALDH5A1 YARS2 VCL CDC42 PHGDH EGLN1 LSM5 ABCC9 SRSF2 RPL13A RPE PTPN1 NDUFA2 GUK1 SMS IDH3A ALDH9A1 DDX3X PLCB3 MOGS GCDH RPL26 GNA14 MAP2K2 AP2A1 ABAT EIF4B PSMB4 RDH14 HNRNPM HDAC1 UQCRC1 RPA1 HSP90AB1 CLTC RPL29 UBE2N NDUFS8 ACOT7 CARS1 PGM1 RPL28 BCAT2 KARS1 APEX1 RPS6KB2 ELOB RPS27 GRIA2 BID SNRPA PTPN11 ACSS2 DNASE2 SF3B3 LDHA OGDH PYCR3 MCCC1 IDH2 RPS6 MVD SLC12A2 CYB5R3 G6PD SHMT2 DDOST STAT3 SPTAN1 ATIC PAK2 PARK7 UBE2L3 AARS1 FUT8 ITPR3 YARS1 PPP1CB YWHAQ GNS PAFAH1B3 GAA GART FARSA PPP3R1 TPI1 HMGB1 DLD UGDH RPS11 GSTZ1 PCNA UQCRFS1 HSPD1 FADS1 RPS23 SKIC8 UQCRC2 RPL10 ACADVL AP1G1 CYC1 AK3 COX5A SFN RGS3 PRKACA RPS10 PSMB6 SEPHS2 HMOX2 AP2A2 CTNNA1 CTTN GSN RPL12 ATP5PO RDX SUCLG1 PARP1 PGK1 DARS1 VAMP8 CNOT1 COMT CTSD CAD PYCR2 RPS16 STX16 RAB5C HSPB1 PCBP1 BCKDHA PRPF19 MAP2K1 PDIA3 CTBP1 RO60 PDHA1 PLCZ1 LBP VASP LHPP UBE4A IRF3 GSR UBE2K HSPA5 TUBB8 ARHGDIA ACAA2 AK1 PFN2 ATP5F1C UBE2I LMNA WARS1 GYS1 GTF2F1 ALDH4A1 ARPC5 ATP5PD PMVK FBP1 CYFIP1 PSMA6 YKT6 RPL21 NDUFS1 PAPSS2 GAPDH RPL18 TLN1 MYH14 EXOC4 CANX SRSF6 PRDX6 HEXB RPS2 HADHA GNB2 PSMC6 YWHAZ U2AF2 HNRNPK SRP68 AKR1A1 GNPDA1 RPL19 DHCR24 ALYREF PSMD7 HPRT1 RPL37A POLE3 ACAT1 PSMD3 IARS1 UBE2Z PSMD11 PFKL PIP4K2A GSTO1 SEPHS1 MLYCD PSMA5 EHD1 TBK1 SULT2B1 HNRNPA1 RPA3 MAGOH RPL22 SYMPK DLST COX4I1 RAB11A RPLP1 PGM3 SIN3A PXN BLVRB STX4 SNRPE UQCRQ CA2 NUCLEOLIN NDUFA10 RPS12 SSBP1 SF3A2 MAT2B CYBA MLH3 EFTUD2 U2AF1 GFUS TUBB6 RPS6KB1 CUL5 PSMB2 SNRPD2 FEN1 RPL27 NDUFB10 POLR2B TUBA1B LAMP1 GGCT TALDO1 RPS3A MYL6B AXIN1 DDX23 CAT CFL1 NDUFS3 MAPK14 NFKB2 HSD17B10 HMGCS1 GMPS GTF2F2 RPS3 PSMD14 HSP90AA1 RPS20 P4HA1 CETN2 HSD17B4 SF3A1 DDX6 RPSA RAB5A PC SKP1 ARFGAP1 SLK PYCR1 GRB2 STAT1 AP3D1 GNAS PPID DCTN2 RPL17 SPTLC1 VDAC1 PSMC2 LARS1 SHMT1 BDH1 GPD2 EIF4G1 DTYMK STIP1 CCDC6 NARS1 MCM7 MCM4 BPNT1 WASL RBSN ALDH18A1 THTPA DOT1L RPS15 POLR2A COXFA4 APRT RPL8 PPP2CB RPS4X DNMT1 EIF4E PIN1 SAE1 CHMP2A ECHS1 ARPC1B CGN ALDH7A1 PGP XRCC6 FH HSPA8 RALA PPM1B RPL14 DSG2 PSMB7 MCM6 CKMT1B ENO1 SNRPD1 PSMD6 MCM5 ALG5 YWHAB ATP6V1E1 SLC25A6 STAM2 ASL CRK IARS2 PTPRB LAMB4 NDUFA9 ISG15 LTA4H GPD1L SRSF3 RAC1 UQCRH ELOC CALML5 CDC5L SNRPD3 EPHA8 GTF2I PPP1CA TKT ALDOC PPP5C DDX42 RPL6 CLTB TFG PKM RPS15A SRSF10 PRKCI MYH9 GBA1 NDUFB5 HSPA9 RPL3 GNAI2 PPA1 CAPN1 RPL18A HNRNPA3 LSS RPL13 ALDOA RPN1 SCARB2 RPL24 MPI CRKL RBMX SRSF5 RPL9 CCDC12 YWHAH HADH DHX15 RUVBL1 SUCLG2 GLO1 NDUFS2 MARCKSL1 PPP2R1A IDH1 SSB FARSB IDH3G GANAB PPP2R5E RPL36 RPS21 PYCARD SNRNP200 SRP14 HARS1 TUBB4B GOT2 RELA CTSB RRM2B DPM1 UBA2 EZR UBA1 AGK UBE2M RRM2 EDC4 SOD1 CBR1 EPB41L1 MAPK3 TOMM40 PIP4K2C CMAS PAK4 PIK3CD MCM3 HAGH IDH3B BUB3 RPS19 CLTA LYPLA2 KYNU MTOR RAD23A PSME2 RPL10A PAICS GALK1 STUB1 TPM4 RTEL1 SNRPB2 POLR2C GSK3B RPL15 TXNRD1 UGP2 UBE2D1 NDUFA7 PPP3CA SDHB CPT1A PHPT1 SRSF1 ENO2 PLOD3 AHCYL1 PYGB USP8 RPL34 PGD SNRNP40 MSH3 JUP RPL32 GFPT1 ADI1 APC TRIM25 DDX5 FDPS PSMD4 HUWE1 PGLS SNRPA1 GPI COX6A1 ATP2A3 PNPO ACAT2 SF3B2 GSTT1 RPLP2 IDE RPL11 SRP9 SDHA NDUFV1 TUBA1C PGM2 YWHAE YWHAG ACTB
